Paper: PMC6429449
Source: Rummagene, which extracts columns of genes from supplementary tables. Genes are given as human symbols even where the study used another organism, and not in the table's order.

Column: ijms-20-01249.nxml--Other_Names
Caption: IIb group are cytoplasmic enzymes. Class III HDCAs are members of the sirtuin family (**Table 1**)  SirtuinsSIR2L1SIR2L, SIR2L2SIR2L3SIR2L4SIR2SIR2L6SIR2L7
Genes (5): SIRT7, SIRT6, SIRT3, SIRT1, SIRT4
